Paper: PMC10592643
Source: Rummagene, which extracts columns of genes from supplementary tables. Genes are given as human symbols even where the study used another organism, and not in the table's order.

Column: media-2.xlsx-Table_S2-Table_S2_TF_Activity_Across_Tissues_TF_activity_scores_acros_GTEx_tissues_using_prior_TF_knowledge_from_CollecTRI_and_using_a_mulivariate_linear_model_with_decoupleR
Caption: **Table_S2.xlsx**
Genes (756): ABL1, AEBP1, AHR, AHRR, AIP, AIRE, APEX1, AR, ARID1A, ARID1B, ARID3A, ARID3B, ARID4A, ARID4B, ARID5B, ARNT, ARX, ASCL1, ASCL2, ASXL1, ATF1, ATF2, ATF3, ATF4, ATF5, ATF6, ATF7, ATOH1, ATOH7, BACH1, BACH2, BARX1, BARX2, BATF, BCL11A, BCL11B, BCL3, BCL6, BCLAF1, BCOR, BHLHA15, BHLHE40, BHLHE41, BMAL1, BMAL2, BRCA1, BRD4, BTG2, CAMTA1, CDX1, CDX2, CEBPA, CEBPB, CEBPD, CEBPE, CEBPG, CEBPZ, CHD4, CIITA, CLOCK, CREB1, CREB3, CREB3L1, CREB3L3, CREB5, CREBBP, CREBZF, CREM, CRX, CTBP1, CTBP2, CTCF, CTCFL, CTNNB1, CUX1, CXXC1, DACH1, DAXX, DBP, DDIT3, DEAF1, DLX1, DLX2, DLX3, DLX4, DLX5, DMAP1, DMRT1, DMTF1, DNMT1, DNMT3A, DNMT3B, DOT1L, E2F1, E2F2, E2F3, E2F4, E2F5, E2F6, E2F7, E4F1, EBF1, EBF3, EGR1, EGR2, EGR3, EGR4, EHF, ELF1, ELF2, ELF3, ELF4, ELF5, ELK1, ELK3, ELK4, EMX2, EN1, ENO1, EOMES, EP300, EPAS1, ERF, ERG, ESR1, ESR2, ESRRA, ESRRB, ESRRG, ETS1, ETS2, ETV1, ETV2, ETV3, ETV4, ETV5, ETV6, ETV7, EWSR1, EZH2, FEV, FEZF1, FEZF2, FGF2, FHL2, FLI1, FOS, FOSB, FOSL1, FOSL2, FOXA1, FOXA2, FOXA3, FOXC1, FOXC2, FOXD1, FOXD3, FOXE1, FOXF1, FOXF2, FOXG1, FOXH1, FOXI1, FOXJ1, FOXL2, FOXM1, FOXN1, FOXN4, FOXO1, FOXO3, FOXO4, FOXO6, FOXP1, FOXP2, FOXP3, FOXQ1, GABPA, GATA1, GATA2, GATA3, GATA4, GATA5, GATA6, GBX2, GCM1, GFI1, GFI1B, GLI1, GLI2, GLI3, GLIS3, GRHL2, GRHL3, GSC, GTF2I, GTF2IRD1, GTF3A, HAND1, HAND2, HBP1, HCFC1, HDAC1, HDAC3, HDAC4, HDAC5, HDAC7, HDAC9, HDGF, HES1, HES5, HES6, HESX1, HEY1, HEY2, HEYL, HHEX, HIC1, HIF1A, HIF3A, HINFP, HIPK2, HIVEP1, HIVEP2, HIVEP3, HLF, HLX, HMGA1, HMGA2, HMGB2, HNF1A, HNF1B, HNF4A, HNF4G, HOPX, HOXA1, HOXA10, HOXA11, HOXA13, HOXA2, HOXA5, HOXA7, HOXA9, HOXB1, HOXB13, HOXB2, HOXB3, HOXB4, HOXB5, HOXB7, HOXB9, HOXC13, HOXC6, HOXC8, HOXD1, HOXD10, HOXD13, HOXD3, HOXD4, HOXD8, HR, HSF1, HSF2, HSF4, HTATIP2, ID1, ID2, ID3, ID4, IKZF1, IKZF2, IKZF3, IKZF4, ING4, INSM1, IRF1, IRF2, IRF3, IRF4, IRF5, IRF6, IRF7, IRF8, IRF9, IRX1, IRX4, ISL1, JARID2, JDP2, JUN, JUNB, JUND, KAT2B, KAT5, KAT6A, KAT6B, KAT7, KCNIP3, KDM2A, KDM5A, KDM5B, KDM5C, KDM5D, KLF1, KLF10, KLF11, KLF12, KLF13, KLF15, KLF17, KLF2, KLF3, KLF4, KLF5, KLF6, KLF7, KLF8, KLF9, KMT2A, KMT2B, LEF1, LHX1, LHX2, LHX3, LHX4, LHX8, LITAF, LMO2, LMO4, LMX1A, LMX1B, LRRFIP1, LYL1, MAF, MAFA, MAFB, MAFG, MAFK, MAML1, MAX, MAZ, MBD1, MBD2, MECOM, MECP2, MED1, MEF2A, MEF2B, MEF2C, MEF2D, MEIS1, MEIS2, MEOX1, MEOX2, MESP2, MITF, MIXL1, MKX, MLX, MLXIP, MLXIPL, MNT, MNX1, MSC, MSX1, MSX2, MTA1, MTA2, MTA3, MTF1, MTF2, MXD1, MXI1, MYB, MYBL1, MYBL2, MYC, MYCN, MYF5, MYF6, MYOCD, MYOD1, MYOG, MYRF, MYT1, MZF1, NAB2, NANOG, NCOA1, NCOA2, NCOA3, NCOA6, NCOR1, NCOR2, NEUROD1, NEUROD2, NEUROD6, NEUROG1, NEUROG2, NEUROG3, NFAT5, NFATC1, NFATC2, NFATC3, NFATC4, NFE2, NFE2L1, NFE2L2, NFE2L3, NFIA, NFIB, NFIC, NFIL3, NFIX, NFKB1, NFKB2, NFKBIB, NFKBIZ, NFX1, NFYA, NFYB, NFYC, NHLH1, NHLH2, NKRF, NKX2-1, NKX2-2, NKX2-5, NKX3-1, NKX3-2, NKX6-1, NKX6-3, NONO, NOTCH1, NOTO, NPAS2, NPM1, NR0B1, NR0B2, NR1D1, NR1D2, NR1H2, NR1H3, NR1H4, NR1I2, NR1I3, NR2C1, NR2C2, NR2E1, NR2E3, NR2F1, NR2F2, NR2F6, NR3C1, NR3C2, NR4A1, NR4A2, NR4A3, NR5A1, NR5A2, NR6A1, NRF1, NRG1, NRL, NSD2, NUPR1, OLIG1, OLIG2, ONECUT1, OTX2, OVOL1, PA2G4, PARK7, PATZ1, PAWR, PAX1, PAX2, PAX3, PAX4, PAX5, PAX6, PAX7, PAX8, PAX9, PBRM1, PBX1, PBX2, PDX1, PEG3, PGR, PHF20, PHF5A, PHOX2A, PHOX2B, PIAS1, PIN1, PITX1, PITX2, PITX3, PKNOX1, PLAG1, PLAGL1, PLAGL2, PML, POU1F1, POU2AF1, POU2F1, POU2F2, POU2F3, POU3F1, POU3F2, POU4F1, POU4F2, POU4F3, POU5F1, PPARA, PPARD, PPARG, PPARGC1A, PPARGC1B, PRDM1, PRDM16, PRDM2, PRDM4, PREB, PROP1, PROX1, PRRX1, PTF1A, PURA, RARA, RARB, RARG, RB1, RBPJ, RCOR2, REL, RELA, RELB, REST, RFX1, RFX2, RFX3, RFX4, RFX5, RFXANK, RFXAP, RORA, RORB, RORC, RREB1, RUNX1, RUNX2, RUNX3, RXRA, RXRB, RXRG, SALL1, SALL2, SALL3, SALL4, SATB1, SATB2, SCX, SETBP1, SF1, SFPQ, SHOX2, SIM2, SIN3A, SIRT1, SIX1, SIX3, SIX4, SKIL, SMAD1, SMAD2, SMAD3, SMAD4, SMAD5, SMAD6, SMAD7, SMAD9, SMARCA1, SMARCA4, SMARCA5, SMARCB1, SMARCC1, SNAI1, SNAI2, SON, SOX10, SOX11, SOX17, SOX18, SOX2, SOX3, SOX4, SOX5, SOX6, SOX7, SOX9, SP1, SP2, SP3, SP4, SP6, SP7, SPDEF, SPI1, SPIB, SPIC, SREBF1, SREBF2, SRF, SRSF2, SRY, SSRP1, STAT1, STAT2, STAT3, STAT4, STAT5A, STAT5B, STAT6, STOX1, SUPT20H, TADA2A, TAF1, TAL1, TBP, TBPL1, TBPL2, TBR1, TBX1, TBX10, TBX15, TBX18, TBX2, TBX20, TBX21, TBX3, TBX5, TBX6, TBXT, TCF12, TCF15, TCF21, TCF3, TCF4, TCF7, TCF7L1, TCF7L2, TEAD1, TEAD2, TEAD4, TEF, TET1, TFAM, TFAP2A, TFAP2B, TFAP2C, TFAP2D, TFAP4, TFCP2, TFDP1, TFDP2, TFDP3, TFE3, TFEB, TGFB1I1, TGIF1, THAP11, THRA, THRB, TLX1, TLX2, TLX3, TOX3, TP53, TP63, TP73, TRERF1, TRIM28, TRPS1, TSC22D1, TSHZ3, TTF1, TWIST1, TWIST2, UBTF, USF1, USF2, VDR, VENTX, VEZF1, VHL, VSX2, WT1, WWTR1, XBP1, YAP1, YBX1, YBX3, YY1, ZBED1, ZBTB14, ZBTB16, ZBTB17, ZBTB18, ZBTB32, ZBTB33, ZBTB38, ZBTB4, ZBTB7A, ZBTB7B, ZEB1, ZEB2, ZFHX3, ZFP42, ZFP64, ZFPM1, ZFPM2, ZFX, ZGLP1, ZGPAT, ZHX2, ZIC1, ZIC2, ZKSCAN7, ZMYND8, ZNF143, ZNF148, ZNF160, ZNF202, ZNF217, ZNF219, ZNF236, ZNF24, ZNF263, ZNF300, ZNF331, ZNF335, ZNF350, ZNF354C, ZNF362, ZNF382, ZNF384, ZNF395, ZNF410, ZNF423, ZNF436, ZNF699, ZNF76, ZNF804A, ZNF91, ZXDC
